Gene lists read by software from the paper's tables and supplementary files (Rummagene). Names were converted to human gene symbols, whatever the organism studied; row order is not kept.

Genes (13): IL6, CALCA, IL13, IL17A, IL9, IL2, TNF, IL10, IL5, CCL5, IL4, CCL2, IL3
Column: 41590_2023_1473_MOESM5_ESM.xlsx-Fig_2g-Unnamed_0

Paper: PMC10154231
